Paper: PMC11436187
Source: Rummagene, which extracts columns of genes from supplementary tables. Genes are given as human symbols even where the study used another organism, and not in the table's order.

Column: viruses-16-01391.nxml-Table_1-Gene
Genes (7): CMPK2, IFI27, IFIT1, IFIT2, IRF1, ISG15, OAS1
